Paper: PMC3973158
Source: Rummagene, which extracts columns of genes from supplementary tables. Genes are given as human symbols even where the study used another organism, and not in the table's order.

Column: v1.xml-Table_2-Locus
Genes (27): AGA, AGXT2, CPS1, CSNK1G3, DDAH1, DGKB, DMGDH, GCKR, GMPR, GNAL, HPS1, LIPC, NTAN1, PDE4D, PHGDH, PRODH, SEC61G, SERPINA7, SLC16A10, SLC16A9, SLC6A13, SLC7A9, SLCO1B1, SYNE2, TBX18, UGT1A5, UMPS
